Paper: PMC11050352
Source: Rummagene, which extracts columns of genes from supplementary tables. Genes are given as human symbols even where the study used another organism, and not in the table's order.

Column: ijms-25-04265.nxml-Table_1-Target
Genes (8): HDAC1 HDAC2 HDAC3 HDAC4 HDAC5 HDAC6 HDAC7 HDAC8
